Gene lists read by software from the paper's tables and supplementary files (Rummagene). Names were converted to human gene symbols, whatever the organism studied; row order is not kept.

Genes (171): PPIA, YWHAZ, LOXL2, GDF15, TIMP2, LTBP1, PDLIM1, HEXB, NID2, YWHAQ, PLOD1, POSTN, AKR1A1, IGFBP3, PGK1, LAMB1, CALM1, PRDX6, TALDO1, ENO3, PPIB, ECM1, COPA, TKT, GSN, AGRN, VASN, CORO1C, MYH9, DPYSL2, APP, HSP90B1, NUCB1, EIF4A1, IGF2, ACTBL2, CTSD, SERPING1, PSAP, HSPA5, COL12A1, FBN1, EZR, VIM, PSME1, IGFBP4, COTL1, PLS3, EEF2, PRDX2, HMGA1, LDHA, UCHL1, C1S, NPC2, ARHGDIA, LGALS3BP, RCN1, CST3, GANAB, IGFBP5, ALCAM, KRT2, AKR1B1, SERPINE1, GLO1, NPM1, AARS1, IQGAP1, PRDX1, LGALS1, CAP1, MDH1, TAGLN, IGFBP7, PARK7, LMNA, HSP90AA1, BASP1, GSTP1, HSPG2, PRKCSH, STC1, PSMA3, HSP90AB1, ACTN1, MIF, PLEC, ENO1, EMILIN1, TPD52L2, PDIA3, QSOX1, HSPA8, HMGB1, P4HB, BGN, IGFBP2, ALDOA, FN1, GSTO1, SH3BGRL3, MMP1, CTSB, CALR, PGAM1, PTX3, GAPDH, PFN1, EFEMP2, PXDN, TPM2, TNC, CLIC1, PLOD2, CLEC11A, TBCA, MRC2, GPI, MMP2, PKM, S100A11, TLN1, WDR1, MYDGF, PEBP1, CD44, CTSZ, POTEF, YWHAE, FLNC, HNRNPA2B1, TPI1, VCAN, PSMB6, COL6A1, MSN, SERPINH1, COL6A3, FLNA, CALD1, ACTN4, FKBP10, COL6A2, PRCP, TXNRD1, FLNB, GDI2, HSPE1, AHNAK, THBS1, HEXA, CXCL1, KRT10, CALU, C3, MDH2, YWHAB, TAGLN2, SOD1, MYL6, LDHB, LASP1, TIMP1, NME2, CTHRC1, VCL, PLOD3, ALDOC, TGFBI, FKBP1A
Column: mmc2.xls-Table_S2-Supplemental_Table_2_List_of_proteins_included_in_senescence_associated_secretory_phenotype_SASP_protein_sets
Caption: The most highly up-regulated plasma proteins in COVID-19 patients were extracellular histones (Figure 2A, **Supplemental Table 10**)  Supplemental Data 2

Genes (529): PABPC1, NTNG1, SEMA7A, PSMA4, PAM, MYH9, SERPINH1, PTX3, CLTC, MYL9, TLN1, CCL7, LGALS3BP, MUC16, SERPINE2, GM2A, CLEC3B, LAMA4, NPEPPS, EHD2, SERPINE1, UBE2N, PSG5, DPYSL2, C1R, RRBP1, PIGF, CCL25, TUBA1C, PGK1, BCL2, NEU1, FUCA2, CASP8, CALR, DKK1, IL33R, SELL, LOXL2, COL4A2, PSMB4, TAGLN2, IGFBP6, LDHA, PDGFA, LDHB, FLNC, BMP2, MAP2K2, PSMA7, PSMA2, VEGFA, BMP6, EGFR, CXCL6, SELP, NAMPT, CXCL5, RECK, TXNDC5, RCN1, GBA1, CHID1, WARS1, TIMP4, PRSS23, S100A6, CSF2, ACTN4, SERPINB2, TGFB1, IGFBP4, MAN1C1, DCN, MDH1, POSTN, ALDOA, CCL20, PGM1, TUBA1A, LAMC1, ILF2, EEF1G, PDIA6, UCHL1, MMP7, SRPX, TNFRSF11B, LGALS1, BCL6, CCL19, TYRO3, AGRN, MOXD1, VEGFC, IGFBP5, PARK7, SERPINA1, IL13, ICAM1, SERPING1, ADAM9, PVR, CTSB, FN1, SPARC, FLNB, FAS, GSTP1, IL17A, GDI2, PPIB, RAD23B, NTM, PRKCSH, TNF, NID1, P4HA1, VEGFD, OLFM1, HSP90AA1, CST4, BGN, CLIC1, FSTL3, ITGB1, NID2, STC1, A2M, MXRA5, CLU, ADIPOQ, CORO1C, BASP1, RNASE4, RPL12, AKR1B1, PLEC, IL6R, VCAM1, THY1, POFUT4, VAT1, PRDX6, IL1A, YWHAB, CXCL1, MMP1, TPM3, ISLR, GATD3, CSRP1, PF4, CTSL, WNT5A, CCL26, TMSB4X, PLOD3, CD81, FBLN1, RCN3, HSPA4, ADAM10, PGAM1, LAMB2, FSTL1, ENPP2, VIM, FSCN1, SH3BGRL, HSPB1, RPSA, FGF1, RPLP1, RPLP2, TPM4, POFUT1, NT5E, CTSZ, CCL22, UBA1, PXDN, SCG2, MDH2, QPCT, IL2RA, STC2, MAP4, PRAP1, SOD1, GLO1, CTHRC1, KITLG, EGF, SFRP1, HNRNPC, B2M, PDLIM7, ARPC1B, SOD3, INHBA, LMAN2, GLRX, TXNRD1, CXCL9, OAF, CXCL12, IL5, FGF2, INHA, THPO, GANAB, ANPEP, NRP1, GALNT2, H4C1, STAT1, GBP1, NGF, S100A4, IL15, TUBB4B, CDC42, EZR, PPIA, TALDO1, FAM3C, ESM1, IL12B, CKAP4, CST3, XCL1, PCOLCE, RPS28, SPINK1, SPP1, ICAM3, IL11, IGFBP2, CNTF, LTBP4, CNN2, TPI1, COL1A2, PEBP1, LTBP3, CLSTN1, HMGB1, THBS1, TNFRSF1A, UBE2V1, PI3, LOXL1, C3, GPI, NPM1, LAMA2, PLAT, GNS, DAG1, ITIH5, TGFBI, FST, WDR1, MMP12, CCL1, LAMA5, CFL1, LTA4H, PTK7, BOLA2, AXL, CHI3L2, YWHAQ, MINPP1, IL9, BCL10, PROCR, IGF2, TNFAIP1, YWHAE, CST1, RPS12, IL2, IL3, TNC, ZYX, ENO1, ARPC2, MMP10, GDF15, ADH5, SPON2, FKBP9, TFPI2, IQGAP1, IGFBP7, CDH11, DCBLD2, IL4, CD248, LTBP1, SVEP1, ACTR3, TNFSF10, PLAUR, TIMP2, AREG, PDIA3, PRELP, FLNA, FKBP10, CCL8, MMP3, P4HB, ALDH1A1, FKBP7, COL5A1, GPC1, PLOD1, LASP1, LOX, HEXB, PRDX2, EMILIN1, S100A11, FGF7, YWHAZ, BMP4, NUCB2, APOD, SYNCRIP, LIF, HNRNPK, CLIC4, CNBP, GAPDH, MFGE8, TXN, COL1A1, SPOCK1, HSPA5, TNFRSF10C, GSTO1, ANXA2, CSF1R, CSF3, AHCY, ANXA5, NIBAN2, QSOX1, IL6, MRC2, CXCL8, DKK3, ADAM17, CCL13, CXCL11, MYDGF, ARHGDIA, FHL1, RPS9, ERAP1, RPLP0, IFNA1, GC, PFN1, CXCL3, CCL16, EEF1A1, PCBP1, PKM, AK3, RPS3, CCL27, ARPC4, CXCL13, UGP2, FGF9, ANXA1, GDNF, HNRNPD, FBLN2, RNH1, LAMC2, CCDC80, CD44, C1S, PDGFB, CCL11, BTC, PAPPA, MYL12A, IL7, FBN1, VCP, SDC4, IGFBP1, IGFBP3, GSN, IL10, PCNA, XRCC5, TNFRSF1B, PSAP, EEF1B2, CCL4, TIMP1, RGMB, COL3A1, CXCL10, CCL28, IFNG, COL15A1, CD14, SRPX2, CXCL2, LEP, MVP, SDF4, MMP2, SIL1, COL12A1, FBLN5, B4GALT1, CCL18, AHNAK, YWHAH, EEF1D, ATP6AP2, PRDX1, LMNA, ESR2, PSME1, HNRNPA1, CLEC11A, HGF, PLIN3, CTSC, HSP90AB1, NUCLEOLIN, CCL5, CRABP2, PGF, EFEMP1, CHI3L1, ANG, SEMA5A, CALD1, HSPA8, CCL3, SH3BGRL3, CTSD, PLAU, MMP19, NME2, HSP90B1, PSMA5, COL6A3, CALU, TNFRSF18, RARRES2, MASP1, H2AJ, TFRC, PPBP, EFEMP2, SFPQ, TFPI, MYL6, AHSG, IL6ST, RPL10A, VASN, CCL2, MMP11, THBS2, IGF1, AEBP1, CFH, MSN, NUCB1, KDR, PDIA4, MMP13, PLS3, APP, COL6A2, TUBB, EEF2, ACTN1, LUM, COL6A1, TAGLN, CAVIN1, GAL, NRG1, TGFB2, PAMR1, SEMA6D, VCL, H3C15, EREG, COL5A2, IL1B, NPTX1, IL1RN, TPST1, RPS8, MIF, HSPG2, OSM, TXNDC17, HSPA13, HTRA1, ECM1, TKT, CCL17, LAMB1, SIRPA, MAMDC2, CD59, LGALS3, DSTN, SERPINF1, AFP, NBL1, PYGL, COL18A1
Column: mmc2.xls-Table_S2-Unnamed_1
Caption: The most highly up-regulated plasma proteins in COVID-19 patients were extracellular histones (Figure 2A, **Supplemental Table 10**)  Supplemental Data 2

Genes (56): PPIA, CTSB, VIM, CALR, TKT, NPC2, DPYSL2, LGALS3BP, COL12A1, RCN1, TAGLN2, AARS1, PFN1, POSTN, SERPING1, IGFBP7, VCAN, CTSD, BASP1, AKR1A1, ACTN4, YWHAQ, ACTG1, PRDX1, CALU, MDH2, PLOD3, HSPE1, PXDN, NID2, COTL1, YWHAB, SERPINE1, GSN, VCL, PPIB, PDIA3, EFEMP2, HMGA1, HSPG2, P4HB, IGFBP4, TIMP2, TNC, ARHGDIA, S100A11, AHNAK, BGN, LASP1, PLOD1, SERPINH1, MYH9, APP, MSN, FN1, LAMB1
Column: mmc2.xls-Table_S9_Padj_Ranked-Supplemental_Table_9_List_of_SASP_genes_differentially_regulated_in_lung_tissue_from_hamsters_infected_with_SARS-CoV2
Caption: The most highly up-regulated plasma proteins in COVID-19 patients were extracellular histones (Figure 2A, **Supplemental Table 10**)  Supplemental Data 2

Genes (123): PROCR, NID2, SERPINH1, SELL, EHD2, HSPB1, PLAU, FUCA2, GLRX, IL1A, KITLG, APP, CD81, HGF, POSTN, TNFAIP1, CTSB, PRDX1, UBE2N, TNFSF10, ISLR, SEMA7A, ZYX, FBLN2, PCBP1, SEMA6D, CALR, NRP1, STAT1, TKT, HSPG2, EFEMP2, CD248, BASP1, MINPP1, CD59, ITGB1, TAGLN2, CTSD, MSN, RRBP1, FKBP7, IGFBP4, SELP, COL4A2, FSTL1, CTSC, SERPINE2, B2M, PXDN, PGM1, GBA1, PFN1, TXNDC5, RARRES2, BCL10, LGALS3BP, LGALS3, COL12A1, S100A11, FN1, P4HB, PSMA2, VCP, TIMP2, AHNAK, PDGFA, GDNF, ICAM1, LASP1, TNFRSF1A, TGFB2, GSN, BGN, FBLN5, LAMC1, ARHGDIA, NIBAN2, TFPI, RCN1, VEGFC, PLOD1, GNS, TFRC, CALU, AHSG, KDR, SERPINA1, SERPINE1, NID1, S100A6, ERAP1, RAD23B, IGFBP7, DPYSL2, DAG1, ACTN4, PRSS23, ATP6AP2, HSPA13, B4GALT1, LMAN2, VCAM1, CFL1, YWHAB, PDGFB, SPARC, SRPX2, LAMB1, FSCN1, MDH2, CNN2, PLAT, AEBP1, CXCL12, SERPING1, SVEP1, ADAM9, PDIA3, WARS1, CLIC4, MFGE8, CHI3L1
Column: mmc2.xls-Table_S9_Padj_Ranked-Unnamed_4
Caption: The most highly up-regulated plasma proteins in COVID-19 patients were extracellular histones (Figure 2A, **Supplemental Table 10**)  Supplemental Data 2

Paper: PMC9067411
